Paper: PMC10173608
Gene lists read by software from the paper's tables and supplementary files (Rummagene). Names were converted to human gene symbols, whatever the organism studied; row order is not kept.

Column: mmc2.xlsx-TDP-43_co-aggregating_proteins-Gene_name
Caption: 5.10, p < 1.7e−6.0, Student’s t test relative to profiles obtained from isotype controls (**Table S2**)  Table S2. Insoluble TDP-43 aggregates purified using the TDiP protocol identified co-aggregated proteins by mass spectrometry, related to Figure 3
Genes (1899): A2M AAAS AARS2 AARSD1 AASDHPPT AASS ABCB10 ABCB7 ABCC1 ABCD1 ABCD3 ABCE1 ABCF1 ABCF2 ABCF3 ABHD12 ABHD16A ABL2 ABRAXAS2 ACACA ACAD11 ACAD9 ACADM ACADSB ACAT1 ACBD3 ACLY ACO1 ACO2 ACOT7 ACOT8 ACOT9 ACP1 ACSF3 ACSL1 ACSL3 ACSL4 ACTA1 ACTBL2 ACTR1A ACTR2 ADAR ADD1 ADD3 ADNP ADPRS ADRM1 ADSL ADSS2 AFDN AFG2A AFG2B AFG3L2 AGK AGPAT1 AGPAT2 AGTRAP AHCTF1 AHCY AHCYL1 AHSA1 AIFM1 AIMP1 AIMP2 AK1 AKAP8L AKT2 ALDH18A1 ALDH1B1 ALDH2 ALDH4A1 ALDH7A1 ALDH9A1 ALG1 ALG6 ALG8 ALG9 AMDHD2 AMPD2 ANAPC1 ANKFY1 ANKHD1 ANXA11 ANXA2 ANXA3 ANXA4 ANXA6 ANXA7 AP1B1 AP1G1 AP1M1 AP1S1 AP2A1 AP2A2 AP2B1 AP2M1 AP2S1 AP3B1 AP3D1 AP3M1 AP3S1 APAF1 APBB1 APEH APEX1 APRT AQR ARAF ARAP1 ARCN1 ARF3 ARF4 ARF5 ARF6 ARFGAP2 ARFGEF1 ARHGAP1 ARHGDIA ARHGEF1 ARHGEF2 ARL1 ARL2 ARL6IP6 ARL8A ARL8B ARMH3 ARPC2 AS3MT ASB6 ASCC1 ASCC3 ASNS ASPSCR1 ASS1 ATAD1 ATAD2 ATAD3A ATAD3B ATAT1 ATG4B ATG7 ATIC ATL3 ATP11C ATP13A1 ATP1A1 ATP2A2 ATP2B1 ATP2B4 ATP2C1 ATP5F1A ATP5F1B ATP5F1C ATP5MF ATP5MG ATP5PB ATP5PO ATP6AP1 ATP6AP2 ATP6V0A1 ATP6V0A2 ATP6V0D1 ATP6V1A ATP6V1B2 ATP6V1C1 ATP6V1H ATP9A ATPAF1 ATPAF2 ATR ATXN10 AUP1 AURKB B3GALT6 B3GAT3 BAZ1A BAZ1B BCCIP BCKDHA BCKDK BCR BCS1L BDH2 BIRC6 BLM BLVRA BLVRB BMS1 BOP1 BPTF BRAF BRIX1 BTAF1 BUB1B BUB3 BYSL C3 C4A C5 CACYBP CAD CAMK2D CAMK2G CAMSAP3 CAND1 CANX CAPN1 CAPN2 CAPZA1 CAPZB CARM1 CBR1 CBX5 CC2D1A CCAR1 CCAR2 CCDC47 CCDC86 CCNT1 CCT2 CCT3 CCT4 CCT5 CCT6A CCT7 CCT8 CCZ1B CDC16 CDC20 CDC27 CDC37 CDC42BPB CDC45 CDC5L CDC73 CDIPT CDK1 CDK13 CDK2 CDK4 CDK5 CDK5RAP1 CDK6 CDK9 CDKN2AIP CEBPZ CELF1 CENPM CENPV CERS2 CERS6 CFL1 CHAMP1 CHD1 CHD1L CHD3 CHD4 CHD8 CHEK1 CHORDC1 CHTF18 CKAP2 CKAP5 CKB CLIC1 CLIC4 CLINT1 CLN6 CLPB CLPTM1 CLPTM1L CLPX CLTC CLUH CMBL CMPK1 CMTR1 CNDP2 CNN3 CNOT1 CNOT10 CNOT3 CNP COASY COG1 COIL COPA COPB1 COPB2 COPE COPG1 COPG2 COPZ1 COQ5 COQ8A CORO7 COX15 COXFA4 CPNE1 CPNE3 CPSF1 CPSF2 CPSF3 CPSF6 CPSF7 CPT1A CPVL CRAT CRNKL1 CRYZ CS CSDE1 CSE1L CSK CSNK1A1 CSNK1E CSNK2A1 CSNK2A2 CSTF3 CTBP2 CTNND1 CTPS1 CTSA CTSZ CUL1 CUL2 CUL3 CUL4A CUL4B CUL5 CWF19L1 CYB5R1 CYB5R3 CYFIP1 CYFIP2 CYP51A1 DAD1 DARS1 DARS2 DCAF1 DCAF13 DCAF7 DCAKD DCPH1 DCTN1 DDOST DDX1 DDX10 DDX17 DDX18 DDX19A DDX20 DDX21 DDX23 DDX24 DDX27 DDX28 DDX31 DDX39A DDX39B DDX3X DDX41 DDX42 DDX46 DDX47 DDX49 DDX5 DDX50 DDX52 DDX55 DDX56 DDX6 DECR1 DENND10 DERL1 DERL2 DGAT1 DHCR7 DHFR DHRS7B DHX16 DHX29 DHX30 DHX33 DHX36 DHX37 DHX40 DHX57 DHX9 DIAPH1 DICER1 DIMT1 DIS3 DMAP1 DNAAF5 DNAJA3 DNAJB1 DNAJC10 DNAJC11 DNAJC13 DNAJC2 DNAJC21 DNAJC7 DNM1L DNM2 DNTTIP2 DOCK1 DOCK7 DOCK9 DPCD DPM1 DPP3 DPP9 DPY19L1 DPYSL2 DPYSL3 DPYSL5 DRG1 DRG2 DSTN DVL2 DVL3 DYNC1H1 DYNC1I2 DYNC1LI1 DYNC1LI2 DYNC2I1 DYNC2I2 DYNLT1 EBNA1BP2 EBP ECI2 ECPAS EDC3 EDC4 EDRF1 EED EEF1A1 EEF1A2 EEF1E1 EEF1G EEF2 EEFSEC EHD1 EHD4 EHHADH EHMT1 EHMT2 EIF2A EIF2AK2 EIF2B1 EIF2B2 EIF2B3 EIF2B4 EIF2B5 EIF2D EIF2S1 EIF2S2 EIF2S3 EIF3A EIF3B EIF3C EIF3D EIF3E EIF3F EIF3G EIF3H EIF3I EIF3L EIF3M EIF4A1 EIF4A2 EIF4A3 EIF4E EIF4G1 EIF4G2 EIF4G3 EIF5B EIF6 ELAC2 ELAVL1 ELMOD2 ELOA ELOC ELP1 ELP3 EMC1 EMC2 EMC8 EMD EMG1 EML4 ENO1 ENOPH1 EPB41 EPB41L2 EPB41L3 EPPK1 EPRS1 EPS8L2 ERAP1 ERCC2 ERCC3 ERGIC1 ERGIC2 ERI3 ERLIN1 ERLIN2 ESYT1 ESYT2 ETF1 ETFA ETFB EXOC1 EXOC2 EXOC4 EXOC6 EXOC8 EXOSC1 EXOSC10 EXOSC8 FADS1 FADS2 FAF2 FAIM FAM111B FAM120A FAM120B FAM120C FAM20B FAM91A1 FAR1 FARP1 FARSA FARSB FASN FASTKD2 FASTKD4 FBL FBXL12 FBXO22 FBXW9 FDPS FDXR FECH FEN1 FERMT1 FERMT2 FIBP FIP1L1 FKBP4 FLAD1 FLII FMR1 FNDC3A FOCAD FOXK1 FOXRED1 FRAS1 FRG1 FSCN1 FSD1 FTSJ3 FUBP3 FXR1 FXR2 FYTTD1 G3BP2 G6PD GAK GALK1 GALNT2 GANAB GAPDH GAPVD1 GARS1 GART GATAD2A GATAD2B GBE1 GBF1 GCDH GCN1 GDI1 GDI2 GEMIN4 GEMIN5 GET4 GFM1 GFPT1 GLB1 GLS GLUD1 GLYR1 GMDS GMPPA GMPPB GMPS GNA11 GNA13 GNAI1 GNAI2 GNAI3 GNAS GNB1 GNB4 GNL1 GNL2 GNL3 GPAA1 GPAT4 GPHRB GPKOW GPN1 GPS1 GPSM1 GPX1 GRK6 GRSF1 GRWD1 GSK3A GSK3B GSPT1 GSPT2 GSTCD GSTP1 GTF2H1 GTF2H4 GTF3C1 GTF3C2 GTF3C3 GTF3C4 GTF3C5 GTPBP1 GTPBP10 GTPBP4 H1-0 H1-10 H1-5 H2BC21 H3-3A HACD3 HACL2 HADH HADHA HADHB HAGH HAT1 HBS1L HCFC1 HDAC1 HDAC2 HDAC6 HDLBP HEATR1 HEATR5B HEATR6 HECTD1 HECTD3 HELLS HERC2 HERC4 HIKESHI HK1 HK2 HLTF HM13 HMCES HMGB1 HMGCS1 HNRNPA0 HNRNPA1 HNRNPA2B1 HNRNPA3 HNRNPC HNRNPD HNRNPF HNRNPH1 HNRNPH2 HNRNPH3 HNRNPK HNRNPL HNRNPLL HNRNPM HNRNPR HNRNPU HNRNPUL1 HNRNPUL2 HP1BP3 HSD17B10 HSD17B11 HSD17B12 HSD17B4 HSDL1 HSDL2 HSP90AA1 HSP90AB1 HSP90B1 HSPA1B HSPA4L HSPH1 HTATSF1 HTT HUWE1 HYOU1 IARS1 IARS2 IBA57 IDE IDH1 IDH2 IDH3B IDH3G IDI1 IFIT5 IFT172 IGF2BP1 IGF2BP2 IGHMBP2 ILF2 ILK ILKAP IMMT IMP4 IMPA1 INPP1 INPP4A INPP5A INPPL1 INTS1 INTS11 INTS12 INTS2 INTS5 INTS7 INTS9 IPO11 IPO4 IPO5 IPO7 IPO8 IPO9 IQGAP1 IQGAP2 IQGAP3 IRAK1 IRF3 ITCH ITPA ITPR2 JAGN1 JMJD6 KARS1 KAT7 KDELR1 KDM1A KDM3B KHDRBS1 KIF11 KIF1B KIF21A KIF22 KIF23 KIF2A KIF4A KIF5B KIFBP KIFC1 KLHL13 KLHL15 KLHL22 KNTC1 KPNA1 KPNA2 KPNA3 KPNB1 KRT18 KYAT3 L3HYPDH LARP1 LARP4 LARP7 LARS1 LARS2 LAS1L LBR LCLAT1 LDAH LDHA LDHB LENG8 LIG1 LIG3 LLGL1 LLPH LMAN1 LMAN2 LMBRD2 LMF2 LMNB1 LMNB2 LPCAT1 LPCAT3 LRBA LRCH2 LRRC40 LRRC41 LRRC8A LRRC8E LRWD1 LSG1 LTA4H LUC7L2 LUC7L3 LYAR LYN MACROH2A1 MACROH2A2 MAD1L1 MAD2L1 MAGED2 MAGOH MAGT1 MALT1 MAOA MAP1S MAP2K1 MAP2K2 MAP2K3 MAP2K4 MAP3K20 MAP4K4 MAP4K5 MAPK1 MAPK14 MAPK3 MAPK9 MAPRE1 MARK2 MARS1 MAT2A MATR3 MBD1 MBOAT7 MCCC1 MCCC2 MCM2 MCM3 MCM4 MCM5 MCM6 MCM7 MCMBP MCU MDN1 MED14 MED23 MEMO1 MEN1 MEPCE METTL13 MFN2 MGME1 MGST3 MICU1 MICU2 MINK1 MKI67 MLF2 MLH1 MLST8 MMS19 MOCS3 MON2 MORC3 MOV10 MPDU1 MPG MPI MPP2 MRE11 MRI1 MRPL10 MRPL13 MRPL14 MRPL15 MRPL16 MRPL19 MRPL2 MRPL21 MRPL22 MRPL23 MRPL24 MRPL28 MRPL3 MRPL37 MRPL39 MRPL4 MRPL43 MRPL44 MRPL45 MRPL46 MRPL47 MRPS10 MRPS2 MRPS22 MRPS25 MRPS27 MRPS28 MRPS30 MRPS35 MRPS5 MRPS9 MRTO4 MSH2 MSH3 MSH6 MSI1 MSTO1 MT-CO2 MT-CO3 MT-ND1 MT-ND4 MT-ND5 MTA1 MTA2 MTA3 MTCH1 MTG1 MTHFD1 MTHFD1L MTMR1 MTOR MTPAP MTR MYBBP1A MYCBP2 MYH10 MYH14 MYH9 MYO1B MYO1C MYO1D MYO1E MYO5A MYO6 MYO9B NAA10 NAA15 NAA16 NAA25 NAA30 NAA35 NAA50 NADK2 NAE1 NARS1 NARS2 NAT10 NBAS NBN NCAPD2 NCAPD3 NCAPG NCAPH NCBP1 NCBP2 NCKAP1 NCKIPSD NCLN NDC1 NDRG3 NDUFA10 NDUFA9 NDUFAF1 NDUFAF3 NDUFS1 NDUFS7 NDUFV1 NECAP2 NEDD4 NEDD4L NEFL NEK3 NEK9 NELFB NEURL4 NF1 NF2 NFS1 NGDN NHLRC2 NIFK NIPBL NIPSNAP1 NIPSNAP2 NKAP NKRF NKTR NMD3 NMT1 NNT NOC2L NOC3L NOC4L NOL10 NOL11 NOL6 NOL9 NOM1 NOMO1 NOMO2 NONO NOP14 NOP2 NOP53 NOP56 NOP58 NOSIP NPEPPS NPLOC4 NR2F2 NR3C1 NRDC NRP1 NSA2 NSD2 NSDHL NSF NSUN2 NT5DC2 NUBP2 NUDC NUDT1 NUDT10 NUDT16 NUDT16L1 NUDT19 NUMA1 NUP107 NUP133 NUP155 NUP160 NUP188 NUP205 NUP37 NUP85 NUP88 NUP93 NUP98 NVL NXF1 NXN OAS3 OAT OCRL OGA OGT OLA1 OPA1 ORC4 ORC5 OSBPL10 OSBPL11 OSBPL2 OSBPL3 OSBPL9 OSGEP OTUB1 OXA1L OXSR1 P3H1 P4HA1 PA2G4 PABPC1 PABPC4 PAK4 PALLD PANK4 PAPOLA PAPSS1 PAPSS2 PARD3 PARG PARL PARP1 PARP2 PARVA PATL1 PAXIP1 PBRM1 PC PCBP1 PCBP2 PCID2 PCNA PDCD11 PDCD6 PDCD6IP PDE12 PDHA1 PDHB PDIA4 PDK3 PDLIM7 PDS5A PDS5B PDXDC1 PELO PES1 PFAS PFKL PFKM PFKP PFN2 PGD PGM2 PGM2L1 PGM3 PGP PGS1 PHB2 PHF2 PHF6 PHF8 PHGDH PHIP PHKA1 PHKA2 PHKB PI4KA PI4KB PICALM PIGK PIGS PIGT PIGU PIK3C2A PIK3C3 PIK3R4 PIP5K1A PITPNB PKM PKN1 PKN2 PKP2 PLCG1 PLEC PLEKHA5 PLPP6 PM20D2 PMPCA PMPCB PMVK PNKP PNO1 PNPLA6 POGLUT3 POGZ POLA1 POLA2 POLD1 POLD2 POLD3 POLDIP2 POLDIP3 POLE POLG POLR1A POLR1B POLR1C POLR1E POLR2A POLR2B POLR2E POLR2H POLR2L POLRMT PON2 POP1 POP4 POTEF PPA1 PPAN PPAT PPCS PPFIA1 PPIB PPIG PPIP5K2 PPM1F PPME1 PPP1CA PPP1CB PPP1R7 PPP2CA PPP2R1A PPP2R2A PPP2R2D PPP3CB PPP4R3A PPP6R3 PRCP PRDX3 PRDX5 PRDX6 PREP PRIM1 PRKAA1 PRKAB1 PRKACA PRKACB PRKAG1 PRKAR1A PRKAR2A PRKCA PRKD1 PRKD2 PRKDC PRKRA PRMT1 PRMT3 PRPF3 PRPF31 PRPF38A PRPF38B PRPF4 PRPF6 PRPF8 PRPS1 PRPS2 PRPSAP1 PRPSAP2 PRXL2A PSMA1 PSMA4 PSMA7 PSMC1 PSMC2 PSMC3 PSMC4 PSMC5 PSMC6 PSMD1 PSMD11 PSMD12 PSMD13 PSMD14 PSMD2 PSMD3 PSMD6 PSMD8 PSPC1 PTBP1 PTBP2 PTBP3 PTCD3 PTDSS1 PTDSS2 PTGES3 PTGR2 PTPMT1 PTPN1 PTPN11 PTPN14 PTPN6 PTPN9 PTPRF PTPRS PUF60 PUM3 PURA PUS1 PUS7 PWP2 PYCR2 PYCR3 PYGB PYGL QARS1 QNG1 QTRT2 RAB11A RAB11FIP1 RAB12 RAB13 RAB14 RAB18 RAB1A RAB1B RAB21 RAB2A RAB2B RAB32 RAB33B RAB34 RAB35 RAB38 RAB3C RAB3GAP2 RAB4A RAB5A RAB5B RAB5C RAB6A RAB6B RAB6D RAB9A RABGGTA RABL3 RAC1 RAC3 RACK1 RAD21 RAD50 RAE1 RAF1 RALGAPB RALY RAN RANBP2 RANBP3 RAP2C RARS1 RAVER1 RB1 RBM12B RBM14 RBM15 RBM25 RBM26 RBM28 RBM34 RBM4 RBMX RBMX2 RCC1 RCC1L RCC2 RCL1 RCN2 RDH11 RDH14 RECQL REPIN1 RER1 REXO4 RFC1 RFC3 RFC5 RHEB RHOA RHOC RHOG RHOT1 RHOT2 RICTOR RING1 RIOK2 RIOX2 RIPK1 RMND1 RNASEH2B RNF2 RNF213 RNF40 RNGTT RNH1 RNPEP RO60 ROCK2 RPA1 RPAP1 RPF2 RPL10 RPL10A RPL11 RPL12 RPL13 RPL13A RPL14 RPL15 RPL17 RPL18 RPL18A RPL19 RPL21 RPL22 RPL23 RPL23A RPL24 RPL26 RPL26L1 RPL27 RPL27A RPL28 RPL29 RPL3 RPL31 RPL32 RPL34 RPL35 RPL35A RPL36 RPL36A RPL36AL RPL38 RPL4 RPL5 RPL6 RPL7 RPL7A RPL7L1 RPL8 RPL9 RPLP0 RPN1 RPN2 RPP30 RPRD1B RPS11 RPS12 RPS13 RPS14 RPS15 RPS15A RPS16 RPS17 RPS2 RPS20 RPS23 RPS24 RPS26 RPS27 RPS27A RPS27L RPS3 RPS3A RPS4X RPS6 RPS6KA1 RPS6KA3 RPS6KA4 RPS6KA5 RPS6KB2 RPS7 RPS8 RPS9 RPTOR RRAGB RRAS2 RRBP1 RRM1 RRP12 RRP1B RRP7A RRP8 RRS1 RSL1D1 RTCA RTCB RTRAF RUFY1 RUVBL2 SACK1H SACM1L SACS SAFB SAMHD1 SAMM50 SAP18 SAR1A SAR1B SARS1 SARS2 SART3 SBDS SBF1 SBNO1 SCAMP3 SCCPDH SCFD1 SCML2 SCRIB SCYL1 SCYL2 SDCBP SDHA SEC11A SEC16A SEC22B SEC23A SEC23B SEC23IP SEC24A SEC24B SEC24C SEC61A1 SEC63 SEH1L SELENOO SENP1 SENP3 SEPTIN7 SEPTIN9 SERPINB6 SERPINH1 SESN2 SESN3 SETD1A SETD3 SETDB1 SF3A2 SF3B1 SF3B3 SF3B6 SFPQ SFXN1 SFXN4 SGPL1 SH3BP4 SH3PXD2B SHMT2 SHOC2 SHPK SIN3A SKIC2 SKIC3 SKIC8 SKP2 SLC12A2 SLC12A4 SLC16A1 SLC1A5 SLC25A1 SLC25A10 SLC25A11 SLC25A12 SLC25A13 SLC25A15 SLC25A22 SLC25A3 SLC25A4 SLC25A5 SLC25A6 SLC27A3 SLC27A4 SLC2A1 SLC2A3 SLC30A5 SLC30A6 SLC30A7 SLC33A1 SLC35B2 SLC37A4 SLC7A5 SLFN11 SLU7 SMAD3 SMAD5 SMARCA1 SMARCA4 SMARCA5 SMARCAD1 SMARCAL1 SMARCB1 SMARCD1 SMARCD2 SMC1A SMC2 SMC3 SMC4 SMCHD1 SMG1 SMG8 SMPD4 SMS SND1 SNIP1 SNRNP200 SNRNP40 SNRNP70 SNRPA1 SNRPB SNRPD2 SNTB1 SNTB2 SNUPN SNX17 SNX2 SNX27 SNX3 SNX4 SNX6 SOAT1 SON SPATS2L SPC24 SPCS2 SPCS3 SPG21 SPNS1 SPTLC1 SPTLC2 SQLE SRC SREK1 SRM SRP14 SRP68 SRP72 SRPK1 SRPRA SRRM2 SRRT SRSF11 SRSF12 SRSF6 SSB SSR4 SSRP1 STAG2 STAT1 STAT2 STAT3 STAT5B STAU1 STAU2 STK38 STK38L STOM STOML2 STRAP STRN4 STT3A STT3B STXBP1 STXBP3 SUCLA2 SUCLG1 SUGP2 SUGT1 SULT1A1 SUMO2 SUPT16H SUPT5H SUPV3L1 SURF1 SURF4 SURF6 SWAP70 SYK SYNCRIP TACO1 TALDO1 TAOK2 TARDBP TARS1 TARS2 TBC1D15 TBC1D24 TBC1D9B TBCE TBK1 TBL2 TBL3 TCAF1 TCF25 TCP1 TECR TELO2 TEX10 TFCP2 TFIP11 TFRC THAP12 THOC2 THOC6 THOP1 TIAL1 TIMM23 TIMM29 TIMM44 TIMM50 TIPRL TLN1 TM7SF2 TM9SF2 TM9SF3 TM9SF4 TMCO1 TMED10 TMED2 TMEM11 TMEM115 TMEM161A TMEM165 TMEM33 TMEM38B TMTC3 TMX2 TNIK TNPO1 TNPO3 TNS3 TOE1 TOMM22 TOMM40 TOP1 TOP2A TOP2B TOR1A TP53 TPP2 TRA2A TRA2B TRAM1 TRAP1 TRAPPC1 TRIM21 TRIM25 TRIP12 TRIP13 TRIP4 TRMT10C TRMT11 TRMT112 TRMT1L TRO TRRAP TSC2 TSEN34 TSFM TSLIG3B TSPO TSR1 TSR3 TTC28 TTC38 TTF2 TTI1 TTLL12 TUBA1A TUBA1B TUBAL3 TUBB TUBB2A TUBB2B TUBB3 TUBB4A TUBB4B TUBB6 TUBG1 TUBGCP2 TUBGCP3 TUBGCP6 TUFM TWF1 TWF2 TXNL1 TYMS U2AF1 UAP1 UBA1 UBA2 UBAC2 UBE2M UBE2N UBE2O UBE2Z UBE3A UBE3C UBE4B UBLCP1 UBR1 UBR4 UBXN1 UBXN6 UCHL1 UCHL5 UCK1 UCK2 UFL1 UFSP2 UGGT1 UGP2 UHRF1 UMPS UNC45A UPF1 UQCC1 UQCRC1 UQCRC2 UQCRFS1 URB1 URB2 URGCP USO1 USP11 USP14 USP15 USP22 USP24 USP30 USP39 USP47 USP48 USP5 USP7 USP9X UTP11 UTP18 UTP20 UTP25 UTP4 UTP6 VAC14 VAMP7 VARS1 VDAC1 VDAC2 VDAC3 VIM VMP1 VPS11 VPS13C VPS16 VPS26A VPS26C VPS29 VPS33A VPS33B VPS35 VPS35L VPS36 VPS45 VPS51 VPS52 VRK1 VTA1 VWA8 WAPL WARS1 WASHC4 WASHC5 WDFY3 WDR1 WDR11 WDR18 WDR3 WDR36 WDR46 WDR6 WDR7 WFS1 WWP1 XPC XPNPEP1 XPO1 XPO5 XPO6 XPO7 XPOT XRCC1 XRCC5 XRCC6 XRN1 XRN2 YARS1 YARS2 YES1 YKT6 YME1L1 YTHDC1 YTHDC2 YTHDF1 YTHDF2 YWHAH YWHAQ ZBTB11 ZC3H11A ZC3H7A ZC3H7B ZC3HAV1 ZCCHC3 ZDHHC13 ZFR ZMPSTE24 ZMYM3 ZMYM4 ZNF326 ZNF512 ZNF622 ZNF638 ZNF813 ZSWIM8 ZW10 ZWILCH ZZEF1
